Paper: PMC6442705
Source: Rummagene, which extracts columns of genes from supplementary tables. Genes are given as human symbols even where the study used another organism, and not in the table's order.

Column: HEP4-3-542-s001.docx-1-qPCR_primers
Caption: Specific primers for quantitative real‐time polymerase chain reaction (qRT‐PCR) are shown in Supporting Table **S1**  Click here for additional data file
Genes (44): ABCB11, ABCG5, ABCG8, AHCY, BAAT, BCAT1, BCAT2, BHMT, BLVRA, BLVRB, CBS, CDO1, CSAD, CTH, CYP27A1, CYP39A1, CYP7A1, CYP8B1, DNMT1, DNMT3A, DNMT3B, GNMT, HMOX1, HMOX2, HNF4A, HPRT1, MAT1A, MAT2A, MTHFR, MTR, NR0B2, NR1H4, NR1I2, NR5A2, PEMT, SLC10A1, SLCO1A2, SLCO1B1, SLCO1B3, SLCO2B1, SULT1A1, SULT1E1, SULT2A1, SULT2B1
